Paper: PMC11238091 (part 1 of 2)
Source: Rummagene, which extracts columns of genes from supplementary tables. Genes are given as human symbols even where the study used another organism, and not in the table's order.

Column: mbc-35-ar82-s002.xls-Raw_Reads-Gene_Symbol; mbc-35-ar82-s002.xls-Not_Norm-Gene_Symbol
Genes (2016): SMAD2 PLXNB2 AHCTF1 LMCD1 PRCC GCN1 RAB23 LEO1 ARFGAP3 EIF6 PLSCR1 AFDN CLTC STAT3 ZMYM2 SENP6 SMARCE1 MED12 CAD TKT HELLS PHF6 CAPZA1 WBP2 TOR1AIP1 SRSF5 MSH2 USP16 MPHOSPH10 PLPP3 RBM22 PLS3 PRC1 SLC29A1 L1CAM GFUS QSER1 CDS2 H2BC9 IKBKG ASF1A DUSP3 PCBP2 PARN RIC8A PSME1 PSME3IP1 HDAC1 SF3B3 KIAA1671 RSF1 PFN1 HNRNPAB DCD PTK7 GNAS TIPRL BMS1 EHMT2 USP48 PEAK1 SON SLC4A7 HCFC1 KIF2C GBF1 TATDN1 NPAT TBPL2 TRIO STK24 KRT73 MAGED2 MYO1B USP14 MAGEB2 EHBP1 DCAF7 S100A2 KRT81 MACF1 SMARCAD1 GSN PSMA4 DCBLD2 RIMOC1 APRT MYH2 CHML MBNL1 PRDX5 FNTB MBD1 FNBP4 TIAL1 H2AX ENO2 RBM10 KRI1 MPP2 FOXO3 PABPC4 H3C1 CD2BP2 ANAPC1 EXOC1 FIGNL1 NFYA LIMS1 ERCC4 PXN NAMPT KHDRBS1 RBM39 RPL7 IWS1 QARS1 POLR1E PALS2 SMARCA2 SLC1A5 DCTN2 CGGBP1 ACAT2 SH3PXD2B SRSF7 NCAPD3 NOL9 ZNF462 NCBP1 PRKDC YY1 MEPCE ARHGAP5 EIF5A TEX10 GDI1 MAP2K2 BCAT1 USP47 MASTL RASA4 EIF4G1 MICALL1 CCNYL1 PALM RECQL4 GSE1 NKRF ZDHHC8 MEMO1 KRT13 HNRNPA2B1 PARP2 SRCAP LIN9 TIGAR RANBP3 LBR CTBP1 RAC1 HNRNPK KDM3B FBXO22 CLPTM1 PYGO2 POLR3A SERBP1 RPL7A GNAI1 NARS1 EPHB2 ENAH TASOR2 HBA1 RPLP1 RAB5C ADH5 DCAF1 GOLGB1 GNAI2 JUN HADHA TARS1 SMARCA1 MAPKAPK2 INTS13 SRSF4 NOP16 KRT17 AP2M1 CHD3 SMC4 DAG1 NAB2 TYMS PSMD14 CADM1 SF3A1 MAT2A LARP7 CFL1 ZC3H18 DNMT1 HSPA5 RPRD1B CTBP2 ACTA2 RPL4 FBXW11 TWF2 FKBP4 HGS GDI2 MORC2 TUBA1B USP36 FAM133B PNISR TRMT1L AHCYL1 HSPH1 PLRG1 MTFR1L NF1 DDX24 SPART KRT84 GBE1 KIF23 MCM5 MYO18A SCAF11 ZMYM4 CHERP POLE2 LDHB FDPS PUF60 SMARCC2 PSMC6 CPNE5 PPP2R1A CRK PPM1G NUDT1 FLOT1 TXNRD1 ZC3H4 EPB41L5 ARHGAP12 CDC40 FSCN1 ADSL RPL3 FRG1 PPA1 PRDM2 API5 EEIG2 LIMK1 TFG ARHGAP35 GTF3C1 CAP1 POLDIP3 HINT1 CAND1 LRRC42 SLC43A3 RBM27 ZHX2 ARID1A RRBP1 MAPK10 SAFB2 SMNDC1 HM13 LMNA TRIM27 UCHL3 RPL12 CHD7 RMP64 TARDBP CYRIB RCOR1 SETD2 DNAJC9 FKBP1A GAPDH NANS SNRPA NOL11 ALB POLR1G FLNA NSD2 ESF1 CBX2 DDX52 RRP9 CSRP1 TUBB4B TCEA1 TOE1 IRF2BPL RBX1 PCNA TUBB YWHAH UGP2 HNRNPA1 CBL PSMC5 MATR3 TAF15 CSE1L ASPSCR1 USP8 ETHE1 BCL9L NCS1 SMYD5 CAPRIN1 RPL29 VPS29 PTPN11 RPL15 SLC4A1AP SLC3A2 NF2 MCM3 PPM1A GNL3 VAPA MSL1 NME1 ZC3H11A HNRNPR ZRANB2 RBM19 PAF1 CLASP1 ABLIM1 SLC7A1 ABI1 DBN1 TXN YWHAZ RPA1 IFT25 NCSTN ATP2B4 CTTN CASK MBOAT7 TOP2A PC METTL14 ZNF281 SHTN1 DSG2 EYA3 NELFA UHRF1 KRT31 RPS2 RBM4B PATJ H1-3 SUN2 NUDT4B SEC24B PPME1 MDH2 OTUD7B JUP U2SURP ARID1B TAF1 SENP1 COPB1 CCDC117 SPAG9 SLK PPP5C PALS1 RTF2 UMPS KPNB1 NAA50 SLC5A3 CSTA CALM2 SCRN2 ZMYM3 DAZAP1 RNF220 AIP PGD POLR2B RPS27A RHOB NFYB CMTR1 PSME4 RFC2 AHNAK2 PLEKHH2 NFKB2 C3orf38 CPSF7 UTP14A ARL1 CCDC86 SBSN HSPA9 DEK BRIX1 EIF3B C5orf22 CCNT1 ACTG1 ATP6V1H LDB1 ADD3 JUND NAB1 VTN SDAD1 CIRBP PSMC1 P4HB FTSJ3 DHX38 WTAP TPM1 CSNK2A1 SPRR1B EP400 PDCD5 BRD1 CCT5 AARS1 LANCL2 SNRPE CNBP ZNF579 EEF1B2 STAT5A USF1 XPO1 UBAP2L ACIN1 XRCC6 AMMECR1L GMPS HNRNPL TRIM33 TBL3 PDAP1 NOVA2 NAPG NR3C1 TSG101 STAT1 USP3 UTP20 UBE2V1 DNAJA1 KRT16 MTAP RARS1 RPL18A ARFGAP1 UBE3A FHL1 NCOR2 RBMX SRSF9 ARIH1 EIF2S1 KMT2E PRKAA1 BRD4 CSN1S1 RBM17 EPS8L2 WAPL SH3BP4 DDX1 HSPB1 YAP1 MORF4L1 ROCK1 ALMS1 NCKAP1 SH3GL1 BAZ1A ARF6 DMAP1 DSTN CLASP2 SP2 THRAP3 DNAJA2 YLPM1 GPATCH8 UIMC1 CHEK1 XPC CHORDC1 PPM1E YTHDC1 RPS6KB1 ENO1 PFAS TBC1D10B DFFA UBE2L3 BLM SRRT JPT2 MYG1 CUX1 BRCA1 STRBP ARID2 WDR82 BZW1 ANP32A RPN1 ACLY PIP5K1A DHX8 FAM111B PCBP1 GPHN USP11 APOBEC3B RBBP6 NUP98 RNF20 CD63 BTD MGA WASF2 CTNNB1 A2M MED25 SEC16A XRN2 SRSF2 UBE2I NXF1 CALD1 SEPTIN10 MLLT1 IPO5 CSTF2 CELF1 OGFR HUWE1 ARVCF TAOK1 MISP MYL6 PDE4DIP BOLA2 FLNC ANXA4 SOD1 WRNIP1 DYNLL1 SEC63 MAPK1 PLPBP CUL4B RPL34 RAB13 BRAT1 TRIP10 EIF5 CMSS1 GNB1 CLIP1 SEC23A MTHFD1 NAGK TSLIG3A TCP1 RPLP0 RPL5 RPS5 TXNL1 NMT1 EPS8 BUB3 DBNL MAP1B PSMA3 RRM2 STXBP3 CDC25C KIN RBM33 PLIN3 TGM2 CD81 ZCRB1 ADRM1 HSPD1 RAD23B RFTN1 UBTF USP1 COIL YES1 ZNF658 MAGEA4 CCAR2 PPP1R13L HNRNPDL ADSS2 SERPINB1 NAT10 CDC5L MCM2 PRPF8 H4C1 ATL2 CDC42EP1 NRP1 PHAX SMC3 PLEC PAXBP1 SFSWAP DDX21 LARS1 MTA2 P4HA1 DPF2 NUDCD2 PSIP1 PDLIM4 KPNA3 LMO7 KPNA2 RSL1D1 ATP1A1 CDV3 GART PEPD RECQL MYBBP1A LAYN CFDP1 POLD2 HMGCS1 TPT1 PPP1CB ARHGAP21 VCP MPP7 PPP1CA SGO2 SFN GSPT2 TPX2 PDIA6 NSFL1C PEF1 GSK3B UBR1 GNA11 PPP2R5D GSPT1 AARSD1 CREBBP CNNM3 ALKBH5 SF3B4 CHD4 CDC42 WDR43 DDX17 SPTAN1 CALML5 PRMT5 ABCC1 RIPK1 ITGB1 PTK2 MYH9 PKP4 CXADR AKAP8L NUDT5 SEC61B DNAJC7 GSDME ILF2 ORC3 POP1 SLC30A1 RTN4 SETX SLC1A4 LMNB1 HLA-A METAP1 TJP2 LSM2 SMARCA5 PPP6R3 ZYX EWSR1 LEMD3 USP22 USP28 LUZP1 GPI RPA2 PSMB4 DDX39B ATP11A CSNK2A2 PPIA RBBP7 BUD31 PPP1R8 ALDOC HNRNPUL1 TXLNA CBLL1 RUVBL2 MCM7 IL18 LMAN1 PAK1 SAP130 OSBPL10 ADAM9 CLTA TJP1 MT2A SMS RBM8A NOL4L DAGLB PSMB5 EMSY WDR46 FADS2 CRKL ZNF512 CIZ1 OTUB1 LAS1L UBR5 CTDP1 TXNDC12 TRIP12 CPSF3 RPL18 COPRS USP7 DST S100A16 SF3B1 SRR PDIA4 RFC1 LMF2 NCOA2 SCAF1 LIN54 CTTNBP2NL RCN1 CNOT12 RRAS KRT8 TNS3 HNRNPH3 MPG ELOB RBM6 CCT7 VIRMA TLN1 CLIC4 SMC1A HEATR1 BMI1 DLG1 CBX5 EIF3M LIG3 ATG4B RPUSD2 CTDSPL2 BOD1L1 ZNF384 CEP290 SLU7 EEF2 KAT7 WAC BAG4 FASN RFX1 DDX10 C2CD5 CAPZB SEC24C LIMD1 SIN3A YWHAG CANX LIG1 DCHS1 ZFYVE26 HNRNPU UTP3 RNH1 HSP90B1 PLCD3 HNRNPM MPRIP TXNL4A ABI2 SSB UBTD2 PMS1 CYFIP2 SLC25A5 SEC61A1 ALDOA PAICS BAIAP2 TNS1 AP2B1 TACC1 ZNF148 RNF216 RPS17 PCMT1 PAPSS1 ZNF574 PPWD1 GSTP1 LRRFIP1 NCK1 TIA1 PPP4C BRD8 NUDCD1 SRSF3 BAZ1B FAM120A NARF SNRNP70 ZHX3 TAX1BP3 XRCC5 SNRNP40 PLSCR3 EPHB4 PPIE AHDC1 FBL MYBL2 USP6NL MTREX STAU1 NSUN2 SP1 DOCK7 AAK1 DDX47 IST1 EEF1A2 ADO CCT4 THOC6 GSTO1 IQGAP3 PLCB3 HNRNPD PSMA6 RACGAP1 FBXO30 G6PD NRDC YWHAQ RRAS2 COPA CTPS1 ACACA AJUBA PDCD11 RUVBL1 RPRD2 PRPF31 TWF1 BACH1 PSMC4 GOPC NOL8 DCPS USP42 MAGI1 RACK1 SLC5A6 FANCI MED13 RALA CRNKL1 TPM3 KIF1B KAT6B GPS1 NT5DC1 SSRP1 PPP3R1 NCBP2 CTCF SRSF11 ACACB RBM15 UBA2 TLE4 PRMT1 CORO1C ACTL6A GIPC1 EIF4A1 ASH2L RTCB DHX16 SAR1B SS18 ANXA6 ACTR3 MTA1 LGALS1 SYMPK SRFBP1 GATAD2B TP53BP2 EFHD2 ADK ELOA MIDEAS NIFK ATL3 TPR TAGLN ARL2 RPL30 ERCC2 GNL3L TCOF1 ATIC SAP30BP RAN NFIB HSP90AB1 NDRG3 TTC27 MTA3 HBS1L SRPK2 CPSF1 CUTA CHD2 UBA6 TRA2A TBCD RCC2 RPRD1A FKBP10 SMARCA4 NUDC PRDX1 PEBP1 ERH ZMIZ2 CLIC1 NUP160 SRI FNBP1L BRD7 FUS ELFN1 ARPC3 NUP93 PAK2 CCT3 ZNF654 TMBIM1 EHMT1 ATP5F1A HNRNPF KHSRP POLR1A S100A10 PDIA3 MSN DOK1 RPS6 LRRC59 ATG3 PSME2 NTMT1 USP9X CTNND1 SNW1 RPSA XAB2 SVIL UBE2K ZNF207 VASP USP15 NAXE NFIC HSPA8 DNMBP UGDH PSMD4 EIF4B IRS1 RABGGTB PTPN12 CHD1 FANCD2 PSMD6 TNRC6B GLRX3 TOP1 TPM2 NES MCM6 ANKIB1 SDC1 PITPNB LENG8 FABP5 TMPO ZNF217 KDM1A PABPN1 EPB41 WDR36 CDK12 PPIL4 CNN2 CCT8 PSMA1 MIF IQGAP1 BAZ2B WBP11 ITGA3 HRNR CARHSP1 KRT78 SUMO3 IK SRSF10 ZNF318 SMC2 DCAF13 STRAP SNX1 PTPN1 KRT5 PLEKHA5 PRPF3 DNTTIP2 DUSP11 RALY RBBP4 HMGB1 CARM1 RPS12 SETSIP NUDT21 CLSPN PQBP1 RHOBTB3 CNDP2 MCM4 FTO TPI1 BAG3 METTL3 PPIH CIAPIN1 COPG1 AHSG CAVIN1 NAP1L1 ZC3HAV1 HIP1R GFPT1 BTAF1 TSLIG3B DAXX FOXK1 RUNX2 CD151 MACROH2A1 PDCD6IP ATXN2 ALDH7A1 HECTD1 SMARCC1 PLEKHG3 CSTF3 CAV1 ATXN1L PALM2AKAP2 EIF3D KARS1 RPS20 HLTF PA2G4 SH3PXD2A LMNB2 LYAR PARG EIF4A3 MVD CTNNA1 WDR77 NHSL2 DDB1 CAT CALU VIM QRICH1 GTF2I EIF3H NIP7 CEBPB ESS2 EBNA1BP2 EIF3L ACTR8 SRGAP2 NHSL3 ZEB1 HNRNPH2 SERPINB12 NEMF PRDX2 LIMA1 AKR1B1 RTRAF PHPT1 NNMT BAG6 OGA NUP50 COPS3 POLE PKN2 HTATSF1 CHAMP1 GPKOW ZC3H14 NACC1 ZNF106 PAIP1 SPTY2D1 HNRNPH1 CHCHD2 GTF3C4 PDS5A MCAM RRP7A EIF4H ADNP KRT77 EFNB1 ESD PREP RAD50 NPLOC4 SDK2 RPS14 SIRT1 USP39 DTL SCD FAM171A1 FERMT2 GLO1 CIC NUBP1 VRK2 MCMBP PLOD1 PPFIBP1 ILF3 ANP32E GTF2F1 SEC22B HP1BP3 TBCB HNRNPA0 RAPH1 GSR NCAPD2 CDK1 DYNC1LI1 ANXA9 UPF1 CCDC6 SEPHS1 EVA1A PPIL3 DSG1 RAC2 CEMIP2 RAD23A PPP4R1 PARP1 PSMD5 SNRPD2 TMX1 PPP2CB PLAA TAF6L TANC2 PHLDB2 PRKAR1A BOP1 CUL2 NFIA TUBA3C CAST JCAD ANLN SPCS1 FXR1 EIF3K DSP EPRS1 DYNLL2 ZNF503 GPRC5A COPS2 NSD3 AHCY RANBP2 DCTD JUNB STRN3 CDC37 PRKCSH SSBP3 KRT6B FHL3 CASP14 TMEM201 SF3A3 PMS2 H1-0 TUBB6 IRF2BP2 LRWD1 SLC19A1 PARD3 MDN1 ANXA11 KRT2 POM121 COASY KRT18 SHB NOC2L SFPQ HIF1AN STAM TSR1 NCAPH2 MYO1C FADS1 LANCL1 CDK6 FLG2 CKAP5 YWHAE PCBP4 WDR70 SMCHD1 KDM1B CWF19L2 DDX19B PITHD1 RAB7A ERCC1 C19orf33 CSDE1 EIF5B HSP90AA1 ANXA7 PUS7 ERBIN IPO7 RPP30 SPDL1 ELAVL1 MCCC1 PHIP EEF1D MYH10 PPP6C SRSF1 NPM1 HSF1 TLK1 DUT GTF3C3 RPL6 NOL10 SNRNP200 KPRP CD9 ARHGDIA NEK7 ARF4 VCL SYNPO RPS4X RHOA PES1 ACOT7 ZNF451 DLG5 ACTN1 CDK2 OTULIN ACO1 DDX27 MKI67 TFIP11 CENPC ZNF185 DLGAP4 CSPG4 PPP1R10 SCAF4 VBP1 NR4A1 MAD2L1 WDR89 FOSL2 DDX39A AXL RPS16 LDHA CENPB LARP1 AATF LOC102724594 AFAP1 ZFYVE16 PTPN23 ATP2A2 RB1 CUL4A PTBP3 PRAG1 APEX1 LTA4H NENF REPS1 HDGF SDCBP TRIP13 RBM25 SPR ADD1 JMJD7 CHTF18 ZNF638 SF3B6 OGT RAB34 CYP4F11 CWC15 CENPF DKC1 CDH2 SAFB RNF169 ARL3 NUP155 PFN2 ZBTB21 MIS18BP1 RAB1B PDCD4 HNRNPC WDR12 TLE3 RPL31 BAIAP2L1 RLF EFTUD2 FEN1 EIF3E MAPRE1 THOC5 PCF11 TRIM21 PGAM1 SRP72 DCTN4 ST13 DHX36 RBBP5 SUN1 RAPGEF6 KDM4A EEF1G NOP53 ABCG8 PPAT RRM1 CHD8 ROBO1 PSMB2 GPATCH4 FLNB THOC2 ABCE1 RPL28 YBX1 PPP1R9B PRR12 PKM HDLBP MAP4 BCAR1 ZCCHC17 PHC3 ANXA5 HAT1 ARG1 SQSTM1 PPP4R2 PTGR1 TEAD1 POLA1 ZSCAN21 ATOX1 KIFC1 RIF1 TASOR KRT9 HNRNPLL PARP14 SNAP29 AHNAK CAPN2 FAM120B PPP3CA SRRM2 ANKRD11 KIRREL1 PDXK GABPA PPIL2 PIN1 HBD POGZ IDE ANXA1 RPL10 WDHD1 WDR3 GTF2E1 RBM12B MED16 ZBTB10 WDR33 STMND1 HNRNPA3 CENPI PMM2 VNN2 GEMIN5 ATAD5 KIF4A TXNDC5 RPL21 UTRN SRRM1 CHMP5 EIF3J HEXIM1 NUMB SMARCB1 SPEN KRT80 KPNA1 KIF5B TTF1 BRIP1 PBK RNF40 DLGAP5 EPB41L1 PSMD2 DHX37 RPS9 PRKCA NPEPPS FOXJ2 PSMB7 NIPBL LPP UBN2 ADAR PI4KA CBX8 IMPDH2 MOB1B RAVER1 CCDC59 GNL1 EPB41L2 ZNF644 TAGLN2 SRSF6 OTUD4 MYH6 CYFIP1 SLC12A4 REXO4 NOP14 PPP2CA PKP1 TAF6 CARS1 RAP2B XPO7 ZCCHC8 MIER1 DDX50 PHF14 GALE VDAC2 EZHIP MAGEA1 RCC1 FOS ARNT HACD3 KNOP1 PRDM10 CYP51A1 POLD3 SF1 COTL1 PBRM1 ARHGAP29 TRIP6 WDR62 GPX4 FHL2 CPPED1 COPS6 BRCA2 VPS35 PRR14L AMPD2 CTR9 PRPF38B SCRIB PROSER2 BARD1 UBAP2 PPP2R5E RAD21 TRIM25 AQR NUP153 SUPT16H SLC2A1 SNAP23 CTSZ NUFIP2 RPL8 MTPN ZDBF2 AHSA1 MIEN1 NECTIN2 SRP68 NOSIP SUPT6H PDLIM7 NELFE CKB SETD1A GNAI3 EXOSC3 TUBA4A RPS3A RBM3 NBN SUGP1 RPL23A CREB1 ROCK2 SCRN1 SLTM BAZ2A PRPF19 RHBDD2 VDAC3 SUZ12 RBM26 PDLIM5 EIF2A SIRPA UBA3 EGR1 CCT6A ATF7IP CWC22 UAP1 NKAP XPOT CACYBP MYEF2 AFF4 NELFCD DDB2 IRF2BP1 ISY1 KNL1 CSNK2B ESYT1 C9orf78 EXOSC10 GNPDA1 CNN3 PGM1 RPL11 PSMD1 DNAJC8 DIDO1 LASP1 BBX PDCD6 PPP1R12A SF3B2 EIF2S3 CYTH3 NLN PSPC1 EXOSC9 PHF3 GRB2 NOP2 RPL17 RPN2 RRP12 ZNF292 APBB1 JMJD1C BPTF SMARCD2 PTBP2 TRIM28 H2BC17 SLC7A5 ACSL3 KRT36 CDSN FUBP3 TCF12 MDC1 PRPF4 TNPO1 HMOX2 PTGIS KTN1 AKAP7 MDH1 CEBPZ EXOSC1 LLGL1 DGCR8 RBMXL1 XPO5 TRA2B RBM5 GMFB CMTM6 RBPJ KRT10 TANC1 ZFR PARK7 NOLC1 TAB2 CDC27 STIP1 MPST SAAL1 RPL26L1 DPP9 ERC1 PSMA5 AKAP12 SIPA1L1 EPB41L3 PRRC2C PSME3 MPZL1 VWA5B1 HDAC2 NIBAN2 ANKRD54 PABPC1 PTBP1 MSH6 QKI ARRB2 RAI14 SNX9 UBA1 CBX3 HDGFL2 YIPF5 RRP1B BCLAF1 HNRNPUL2 PPP4R3B DUS2 RNMT TLK2 OCLN AURKA TP53BP1 CPNE3 NOP56 SERPINH1 RPL19 CPSF6 DCK WDR75 H2AC7 USP10 RBM4 GTF3C2 ABCF3 RPS11 RBFOX1 PHF2 ZMYND8 NUMA1 RHOG AGFG1 SKA3 ACTN4 PTPRF SMU1 CDCA2 LGALS3 KRT14 FUBP1 PHF10 PHC2 UBFD1 NUCLEOLIN AKAP8 ASNS S100A11 PCCA TNPO3 POLD1 SLC12A2 TM9SF2 NDC80 RNF114 RPS8 STT3A HSPA4 RANBP1 ARF1 HMCES IPO9 ARIH2 JMJD6 RPS3 CTNNBL1 WBP4 PSMD8 SUPT5H RPS23 TRMT1 SND1 CCAR1 NCAPH ZDHHC5 CALR XRCC1 PSMD3 ARL8B SUGP2 DHX15 TK1 TOM1 LRRC45 RUNX1 PHF5A PSMD12 ZNF280C PHGDH ATP6V1A PTPN2 PALLD H2AZ1 UFD1 TCF20 FAM50A UTP15 EXOSC6 STT3B DDX18 KRT1 KRT35 GLI2 GPRIN1 CRIP2 SYNCRIP RPS21 RSBN1 ZFHX3 U2AF2 DDX46 RALB THOP1 KRT82 PRDX6 USP24 RPL24 KIDINS220 ABCD3 RPL10A IARS1 NSD1 POLR2A CCN1 WDR1 CDC73 ATXN10 EIF3G LSR RCOR3 DRAP1 ZBTB1 TMOD3 NCOA5 TOX4 CHMP4B EPHA2 MINK1 FIP1L1 TOP2B PRIM2 UBR7 SLC16A1 HSPA1A CNN1 SPTBN1 SUGT1 USP13 COPB2 SEPTIN7 NR2F1 HMGB3 ERCC3 PSMC3 FKBP5 CSTF1 USP5 RPL13 EMD APEH ANXA2 TFRC CCDC50 HLA-B ITPA NVL SART3 SAMHD1 ACP1 SKP1 GFAP RBM12 NRAS RAMAC KRT85 CCNK PKP2 EIF3A PSMA7 HERC4 SLAIN2 ERO1A PYGL KMT2A SART1 DDX51 SAE1 PRPF6 RAB1A LUC7L2 PGK1 DYNC1H1 BCAP31 HMGXB4 ATAD2 GARS1 KDM5A MAP7D1 NASP ZNF326 RBM14 LARP4 PRKCD CAPZA2 PHLDB1 DPYSL2 USP34 PSMA2 MAGEC1 GSTM3 RSBN1L ZNF609 RAP1A CLNS1A DDX5 UBR4 EIF3CL PLCG1 CPSF4 DHX9 CLASRP PRPF39 MYH7 GNL2 APIP RPL13A PRPF40A RFC4 NOTCH2 CCT2 NXN SEPTIN9 LIMK2 BIRC6 SMARCD1 POLR1C NOP58 PDS5B SLC38A2 DDX42 NUP214 NCOA3 ANP32B FRMD6 NONO RPL14 KIF2A YWHAB RDX NTHL1 RAB11B SCFD1 ALYREF CENPU DNMT3A PPP1R18 CSTB MED1 PTGES3 CAMK2D TTLL12 KHDRBS3 KRT6A IGBP1 USP4 PACSIN2 SMTN TCERG1 PSMC2 ATXN2L EZR VARS1 SARS1 DDX3X ZNF608

Column: mbc-35-ar82-s002.xls-16plx_norm_all_proteins_26029-Gene_Symbol; mbc-35-ar82-s002.xls-16plx_norm_by_ACACA_26064-Gene_Symbol; mbc-35-ar82-s003.xls-Raw_protein-Gene_Symbol
Genes (1985): MDH2 TUBA3C TAF1 RHOG PITPNB ROBO1 SPAG9 PSMC3 SRRT GTF2I CYRIB PRRC2C CAPRIN1 KIF2A NUDT5 CAPN2 DDX42 CLIP1 CDC73 SND1 CALM2 SENP1 NNMT CD63 PHGDH DNMBP ARL3 NQO1 PLAA H1-3 EIF5B EIF4A1 RPL15 MDH1 TCERG1 VWA5B1 PPA1 SRSF3 GTF3C2 ACTR8 CPPED1 SSB USP13 DEK ZFR MYH7 FKBP5 CEP290 SETD1A INTS13 NOC2L H1-0 SOD1 SCFD1 PXN LARP7 HNRNPR SYMPK NCAPH ZNF451 USP48 KIF1B SEC61A1 PRDX2 LASP1 EIF3CL VIM LEMD3 H2AZ1 CD2BP2 IGBP1 NIFK HNRNPM PTPRF SIRT1 TPM1 GSTM3 ZDHHC5 AIP CCNYL1 NCOA5 PCNA ABI2 GTF3C3 SS18 RPL13A SRSF2 STMND1 EHBP1 LIN54 SLC2A1 KDM5A STAT5A PAXBP1 RAPGEF6 NF1 SMCHD1 SHTN1 NXN ATL2 FOSL2 CTPS1 SP2 SNX1 API5 EIF3A WDR12 UBR1 PSME2 NKRF TIA1 SLC12A4 TMPO LIMK2 PHLDB2 LAS1L ZMYM2 KAT6B CLNS1A SMARCA2 NSD1 EXOSC1 ZHX2 NUP155 PIN1 SLC1A5 CHD1 BCL9L C5orf22 GPRC5A NACC1 PSMA6 NF2 CORO1C PSME3 PTBP1 POLD2 NPM1 MED1 THOC2 LIG1 RPL29 HBS1L A2M COPG1 NUP160 TRIM33 WDR62 LMNB1 KPNA1 HNRNPH1 TOP2B RPL6 PPIL3 H2BC17 XPC PSMD14 IRF2BP2 BRIP1 WDR36 EFTUD2 RNMT TRA2B YWHAQ PSMA5 TLE4 CPSF6 PRCC ANXA9 H3C1 ESS2 PBRM1 SLTM RIC8A SNRPD2 THOC6 ZNF658 HECTD1 ITGB1 UTRN UBE2K PLPBP H2AC7 MYO18A UBTD2 TOP1 SNRNP70 MAP1B RAB13 PSMD3 PTGES3 GNB1 UHRF1 POLR1G ADSL MAGED2 SPEN RTF2 MTFR1L PABPN1 ALYREF SLC5A6 SERPINH1 SPART SPDL1 NCOR2 PGK1 SVIL SLC16A1 TCP1 FHL2 GSPT1 GNA11 MCAM TXNL4A NCOA3 BRCA2 LSR PLXNB2 CAND1 UTP15 DCTN4 SEC61B ACTG1 BUD31 ANXA5 SAAL1 CALD1 CNNM3 SGO2 RDX TOP2A BOLA2 H4C1 RBM22 USP9X KHDRBS1 HNRNPL TLK2 STRBP PHIP TRIM28 RBM4 CAV1 SMYD5 CKB IRS1 RPL10A EPB41 THOC5 VASP NSD2 NFIB GTF2E1 PDCD6IP MPST SRSF5 CUTA PLEKHH2 POM121 SHB KDM3B KNL1 ACAT2 SEPHS1 SMARCC1 RBM3 GAPDH UBTF HNRNPH3 TIGAR TOR1AIP1 CHD2 SAE1 PIP5K1A ACSL3 AKR1B1 RPLP0 CAPZB DUSP11 PSMA1 PRKCD PDIA6 ESYT1 RAC1 PRPF8 BCAP31 NCBP2 RANBP1 NOP2 VCP CNN3 PSMC4 HNRNPF HERC4 AHDC1 EXOSC9 SCRN1 PRMT1 PLS3 SLC19A1 PEPD SLU7 GFUS CCT2 JPT2 ARID2 PAK2 PMM2 CCNK ZNF318 BRD7 C3orf38 EZR PALM2AKAP2 PAF1 NELFCD APRT CHCHD2 CLTA PLSCR3 RPL7A RACGAP1 STAM TTF1 WBP2 SPTBN1 DDX17 PTBP3 NECTIN2 RFX1 PGD RBM12 MDN1 ACOT7 CPSF7 TOM1 UBE2V1 CAP1 MIS18BP1 SLC25A5 PTK2 TOE1 PPP1R9B AHCYL1 SF3B2 FUBP1 RBM33 PLPP3 HDGFL2 NANS PSPC1 MAP2K2 ZCCHC17 FAM171A1 DAZAP1 SF3B6 WTAP NSUN2 NCOA2 FAM120B TBC1D10B HSPA4 DIDO1 AMMECR1L KIF4A JUNB NFIA CAMK2D USP10 TXNL1 CACYBP ATIC MYH2 PPP2CB UTP14A MAGEA1 ARL2 ZBTB10 IFT25 GARS1 SYNPO RPS2 FBXW11 TIPRL PALM PSMA4 RBM19 RAB7A MACROH2A1 DAXX DNAJC8 HP1BP3 RCOR3 ATOX1 LRRC42 RPL10 CPSF4 ELOA ZNF644 JUN RAD21 CNN2 HSPH1 ZHX3 EEF1G HDLBP ASF1A ILF2 PPFIBP1 ATP2A2 HNRNPA3 TPI1 WDR75 ZNF292 ETHE1 ANP32A CSTF3 CMTM6 WDHD1 CHMP4B P4HB XPO1 ABCE1 HAT1 CWF19L2 DHX8 PREP TANC2 CAVIN1 ADH5 RAD23A EEIG2 LEO1 KIN TBL3 CHERP BAZ2A SNX9 DUT USP1 SERPINB1 DSG2 ERBIN RPSA BAZ2B PSMC6 ERO1A PHF2 TP53BP1 RBMXL1 LRRFIP1 PRPF3 C9orf78 ARHGAP29 SUGP1 BLM DST PSMD8 UFD1 DDX50 NRDC GNL3 CIRBP DAGLB EPB41L2 SUGP2 MPHOSPH10 PKN2 YWHAE ZNF207 EPHA2 CTDP1 POLA1 SCRN2 PPM1E UBA2 PPP2R5E KRI1 POLR1A IARS1 TGM2 FEN1 MTA1 CTSZ PUS7 NOTCH2 RRP7A EXOC1 CAPZA2 EXOSC3 CPSF1 SUN2 USP22 BZW1 EPHB2 EP400 TLK1 CDC27 MYH9 LBR CCT7 CLTC DFFA ABI1 NHSL2 MBOAT7 SLK CD151 AQR QRICH1 KIAA1671 POLE2 CANX NUCLEOLIN DPP9 FOXK1 ARHGAP12 HNRNPD SEC24C DLG1 RRP9 RAB1B SYNCRIP CYP4F11 COPA NGDN RBM17 CDC42EP1 MKI67 SENP6 ZDBF2 EPB41L3 ANKRD54 EIF3J CCT4 NAT10 FTO CADM1 CTTN WDR46 SRSF4 NUCKS1 CHMP5 CHTF18 CAD YAP1 CDC37 TPX2 HNRNPA0 SMARCD2 FANCD2 GMFB EEF1D RAB34 HSPA5 ACTA2 LIN9 MSH2 PARG RLF PDXK CBX8 RECQL MTAP KMT2A STT3A RPS3 PRKCA SH3PXD2B VAPA STRAP PSMD4 ADNP RRAS SRSF10 TUBB4B ZNF148 SCAF11 NMT1 ESD CMTR1 PCF11 RABGGTB SDAD1 HIP1R SMARCAD1 POLE AAK1 MOB1B ATP6V1H ATXN2L RHOBTB3 RPA2 EHMT1 GCN1 ATP6V1A CDC42 WBP4 HDAC7 CNN1 ORC3 DYNLL1 AKAP12 SIN3A TBCB RPA1 ZC3H18 SP1 CSNK2A1 MYH6 CMSS1 RB1 CALR RBBP6 USP3 RECQL4 CLASP2 ZC3H4 PPIL2 ARF6 PRKDC CTCF RBFOX1 PI4KA ZMYND8 NCAPD2 ADK YWHAZ CKAP5 KDM1A SMAD2 SLAIN2 GTF2F1 PPP2R5D SEC63 ANXA7 FHL1 RPP30 GPS1 CUL2 RBM27 ZC3HAV1 MAPKAPK2 SQSTM1 CRKL STRN3 ABCC1 CLIC4 CDC5L IKBKG PPP4C ADD3 LARP4 OSBPL10 CSTF2 CYFIP1 GOPC RIF1 CCT3 ADAM9 RIMOC1 NCBP1 SLC4A1AP PTBP2 LAYN USP4 PCBP4 JMJD6 CDK1 XAB2 USP24 POLR1C GLO1 LYAR GEMIN5 PPM1A PPAT RPL18A ERCC3 PSMA3 SNRNP200 RCC2 TFRC ACP1 MED13 RBM12B ZNF384 BAIAP2L1 RPL3 MIDEAS PTPN23 LRWD1 OGA NARF LGALS1 WDR43 FNTB RMP64 SUZ12 SRSF11 RNF114 KIF5B EIF5 CUL4B PES1 HTATSF1 PRPF6 ASH2L ATAD2 NRAS JMJD1C NUP98 SNW1 CRNKL1 ALDOC PRPF31 CUL4A TMX1 ARID1B SMARCD1 TAB2 HNRNPH2 TWF1 SCAF1 PLOD1 ANXA1 RPS20 CDC25C DDX1 NASP CEBPB PRPF40A H2AX MYBL2 IRF2BPL BCAT1 CPNE5 PPP4R2 ZNF608 U2AF2 NT5DC1 DYNLL2 RBM8A MLLT1 EPS8L2 EEF2 CPSF3 LRRC59 CEMIP2 AGFG1 PLRG1 REXO4 CARM1 OGFR DHX15 USF1 TPM3 FIGNL1 CDH2 PPP1R18 BMI1 APEX1 HBA1 AHNAK2 TLN1 SAP30BP FDPS PARN ERCC2 TYMS USP8 ZFYVE16 FLNC DPF2 MIER1 WAC MPG USP47 SRSF1 RPS4X MCM7 RPL5 ABCD3 WBP11 NUBP1 MBNL1 RANBP3 FKBP10 NUDCD2 PA2G4 PRDX1 SLC5A3 PSMC1 CD9 TRMT1L ENAH PAK1 TTC27 PHC2 HMCES CDK2 RAC2 DDB2 USP39 GART PRPF39 PPP1R12A ATP11A DDX27 RAP2B RUNX2 PSMB5 NAPG COPB2 GSK3B UCHL3 WDR33 FBXO22 RANBP2 GNAS CRIP2 DCBLD2 RAD50 CARS1 SAMHD1 CFL1 RHOB TUBA4A RSBN1 WAPL EIF3H S100A16 DTL YIPF5 PARP1 RPS12 CD81 EPB41L1 MASTL RPRD1B RTRAF LRRC45 CBL AHCY PTK7 HLA-A PGM1 DLG5 PARD3 CGGBP1 RRP12 PALLD MTA3 MISP APBB1 CSRP1 PLIN3 RPL30 CDS2 IPO7 SMARCA1 NTHL1 AATF FAM133B AKAP8 CYP51A1 POLR1E BCAR1 ANKIB1 ANXA4 VRK2 TRMT1 PKM RNF169 ANAPC1 DNMT1 WDR3 PHAX FHL3 IK RCOR1 AHSA1 THRAP3 SNRPE RAPH1 POLD1 HLA-B RNF20 DCAF1 UBA3 EIF3M RBM26 RPS11 SMU1 JUND MED16 RBBP7 RPL4 GPX4 HSPB1 GSDME BUB3 NUP153 WASF2 CCDC117 PRAG1 RPL19 APEH CALU CSE1L ACO1 EPRS1 DHX37 NAB1 ACTR3 HSF1 CDV3 CCNT1 DDX5 UGDH BBX TLE3 DYNC1H1 ELAVL1 CCDC50 CTR9 GSTO1 PPP5C ARID1A PSMB2 TJP1 CLIC1 SH3PXD2A BRAT1 RPL7 BRD1 COPS6 FANCI RBM14 MATR3 CHEK1 EIF2A PEF1 HEXIM1 BAG6 PROSER2 PCMT1 EXOSC10 LGALS3 PYGL DHX9 ZNF281 MSL1 RPS3A FNBP4 TRIP10 C2CD5 METAP1 EIF3G PPIE RUVBL2 RNF216 GNL1 RAP1A RPL21 MORC2 HCFC1 PHF6 PABPC4 SRSF6 DLGAP4 RPL12 HSPA9 ZMYM4 PPIH SNRPA PDIA4 USP28 CAT ALMS1 ANP32B RPLP1 ERCC4 SCAF4 HSPD1 PFN1 RAB23 USP42 MAPK10 ARHGAP21 USP7 FAM111B MPP7 AKAP8L AFF4 HEATR1 CTNND1 TTLL12 ZNF574 POLDIP3 LUC7L2 RSF1 PPP1R8 EBNA1BP2 DNMT3A NOP14 VDAC2 AJUBA CHML GNL3L S100A10 NOL4L ANKRD11 MCMBP RPS23 STT3B HUWE1 NR4A1 PHF14 NOP16 FADS1 VPS29 SF3B4 NCAPD3 CCT6A PARP2 GTF3C1 CSNK2A2 FKBP4 FERMT2 CCN1 ZNF654 CIAPIN1 ZNF462 HSP90AB1 MAP4 PPME1 SMARCA5 LOC102724594 EIF3D MTA2 LIG3 GRB2 MAGEB2 EXOSC6 TUBB HNRNPUL2 ARRB2 GDI1 RBM10 EHMT2 LDHB RPL26L1 HNRNPK ANXA2 ANXA6 SUMO3 RARS1 ISY1 LARS1 PEAK1 FBL YES1 PRPF4 CREB1 L1CAM EIF3L IWS1 DDX52 FASN RBMX RBM39 CLASP1 ATAD5 NR2F1 NTMT1 NME1 NUP214 YTHDC1 GSR POLR3A DCTD ERC1 VPS35 ARFGAP3 NUDT1 PPP4R3B DDX51 PLEKHG3 FOXO3 TXN PSMD12 MCM5 SEC22B UBR4 CDSN BMS1 TWF2 NUMB NIBAN2 FIP1L1 BTAF1 VBP1 ARHGAP5 FLNA KPNA2 DHX36 DDB1 PTGIS COPS3 PSMB4 IDE DCPS RACK1 ARIH1 ATP5F1A PPP4R1 AXL SFN RHBDD2 SUPT5H HDAC2 NONO HMGCS1 TSG101 BOD1L1 IMPDH2 EWSR1 NPLOC4 CENPC PFAS CDK6 RFC2 FAM50A OGT PALS2 SAR1B HNRNPDL EIF4H SF3B1 NSD3 NOSIP NPEPPS GNAI3 DUSP3 PALS1 PATJ TKT RPL18 LENG8 NUFIP2 SRPK2 SPTAN1 U2SURP AP2B1 VTN ZNF280C PRMT5 DAG1 UTP3 CCT5 ELOB PQBP1 SMARCE1 GMPS RBX1 ATL3 CWC22 LPP RUNX1 UTP20 PDS5A CSTB SCRIB YWHAG UBR7 SF3B3 PRKAR1A PTPN1 RPL11 UIMC1 FSCN1 SRSF7 XPO5 ZEB1 DYNC1LI1 ANP32E TMEM201 SPRR1B MED25 CTNNB1 SFSWAP IPO9 CTBP2 FRG1 CBX3 ZBTB21 ARHGAP35 CSTF1 EEF1B2 ALDH7A1 PTPN11 TCEA1 UBA1 CENPU WDR82 GBF1 PPP2CA TRIO TSR1 HSP90AA1 SETD2 MCCC1 G6PD PLEKHA5 PLCD3 EIF3K STAT3 JCAD ELFN1 CAPZA1 CDC40 SEPTIN7 RAN TK1 LMNA DCHS1 DCAF13 NAB2 DNAJC7 TPR NENF KMT2E ZNF106 RTN4 SSRP1 NCAPH2 CTBP1 SRP72 SON GPKOW PSMC5 RPUSD2 AFDN GNAI1 PSMA2 SH3BP4 ACLY DSTN CYFIP2 PRPF38B MAGI1 LMCD1 SMC1A DUS2 STAT1 PNISR GSTP1 ARPC3 PRDM10 ATXN2 USP6NL SEC16A NPAT ATP1A1 HDGF AFAP1 SDC1 CLSPN PSMC2 CCT8 AMPD2 RNH1 SRSF9 KAT7 POGZ RPS9 SCD RPL34 PSMA7 P4HA1 TRIM27 TARS1 NOL8 NUDT21 CEBPZ PPP1CC PDCD5 PRKCSH ARNT ARHGDIA MT1E MTREX RBM5 ENO2 PACSIN2 XRN2 TASOR XRCC6 CNDP2 HSPA1A TRIM25 EIF4G1 PSMB7 GBE1 YWHAB NBN NARS1 EGR1 TUBA1B NFKB2 PDAP1 BRD4 YWHAH EIF3B FUBP3 PKP2 DOCK7 BAZ1B GNPDA1 PLCG1 KIRREL1 MYH10 TRIP13 HDAC1 MAGEA4 SF3A1 HNRNPC ATXN1L SMARCB1 PCBP1 DDX39A RPS5 ZNF512 JAM3 LIMD1 NUDT4B RHOA RFTN1 OTUD4 WRNIP1 CCDC6 EFHD2 COTL1 BCLAF1 PARP14 TRIP6 KHSRP DPYSL2 PPP2R1A POLR2A MPZL1 SLC1A4 SEC23A PCBP2 TNRC6B NUDCD1 DNAJA1 LANCL2 PSME1 LIMK1 USP15 YLPM1 SLC30A1 SRRM1 RCN1 PDE4DIP SAFB2 RRBP1 METTL3 FOXJ2 ZNF609 TATDN1 PDCD4 ZFHX3 TJP2 VDAC3 CXADR EPHB4 METTL14 SEPTIN10 NUP93 PEBP1 ABLIM1 PPP6R3 SPCS1 RPL23A KIF23 GABPA OTULIN SRP68 NSFL1C TEAD1 PSMD5 TOX4 C19orf33 CLPTM1 DLGAP5 GLI2 EEF1A2 MTPN MIF PHF10 CARHSP1 SFPQ IST1 RBBP5 PLSCR1 ACTL6A DGCR8 MPRIP SMNDC1 EIF2S1 BIRC6 HBD SLC12A2 PHLDB1 DBNL LANCL1 SIPA1L1 EMSY PC EIF4A3 MAT2A STXBP3 PAICS GSE1 ARL1 TXLNA RSBN1L RALY MYO1B HMGB3 CSDE1 KDM4A TBCD SMTN DBN1 RCC1 NCK1 GATAD2A REPS1 NR3C1 PLCB3 TUBB6 ZRANB2 SUN1 MYEF2 AP2M1 TIAL1 FABP5 COPRS TAF6L GOLGB1 TAOK1 EFNB1 DDX47 FRMD6 SLC7A5 GNAI2 HELLS GFPT1 RALA PKP4 SAFB CBX5 CCAR2 PTGR1 SEC24B ADSS2 BAG4 CTNNBL1 ADAR SNAP29 BARD1 ARF1 TAGLN PHF3 RUVBL1 ADRM1 PPP1R10 PHF5A PARK7 MGA SETSIP EMD SEPTIN9 NOL10 ZDHHC8 PPP3CA NAMPT DHX16 PBK RRM1 S100A2 RASA4 RBM6 RNF220 STAU1 XPOT FTSJ3 AURKA KIFC1 USP14 MCM3 NAP1L1 BACH1 ADD1 RPRD2 BTD ARVCF EZHIP ATP2B4 ASNS AKAP7 MTHFD1 EIF5A CHD7 NHSL3 DDX10 NFYA CHAMP1 MT2A LDHA ZMYM3 ACTN1 KHDRBS3 PPIL4 BPTF ERCC1 HNRNPLL PDCD6 SF1 MCM6 PAIP1 SRCAP RPN2 ENO1 DNAJC9 NUDC NLN CENPF SART1 HACD3 RRP1B IQGAP3 PSME4 CUX1 ZC3H11A RPS16 ACIN1 GSN NCS1 NVL MVD TARDBP RPL14 SLC7A1 CAST NDRG3 SLC29A1 TASOR2 PPP1R13L HNRNPA2B1 COPB1 NOP58 NOP56 RPS14 ASPSCR1 ZBTB1 RRM2 COASY JMJD7 YBX1 TFG NEK7 PRR12 RPS6KB1 ILF3 GNL2 CHORDC1 CSNK2B RRAS2 RTCB S100A11 PDIA3 MICALL1 NCSTN KPNB1 CBLL1 DRAP1 RFC4 CTNNA1 NFIC UBE3A SLC38A2 RPRD1A SRI NUP50 RNF40 DCK SART3 TRIP12 PPP3R1 SARS1 PGAM1 UBR5 LMAN1 DKC1 SPR NAGK DHX38 OTUD7B SUPT16H ZNF579 ZMIZ2 ADO MYL6 PUF60 WDR77 UGP2 MAPRE1 AARSD1 VIRMA NRP1 PFN2 CCDC59 ROCK2 NCKAP1 RPS8 NXF1 COPS2 CDCA2 GPATCH4 RAVER1 NAA50 SRR RBM15 CCAR1 KIDINS220 PSME3IP1 CFDP1 ERH GTF3C4 IRF2BP1 TAGLN2 MACF1 TPM2 TM9SF2 CHD8 ZNF638 SUGT1 VCL KARS1 TANC1 GIPC1 CRK LTA4H ZCRB1 TNS1 CNBP RSL1D1 TNPO1 GDI2 ZYX NEMF UBAP2 NKAP GFAP EYA3 SUPT6H TCOF1 PABPC1 FUS NAXE TNS3 ALDOA UPF1 GLRX3 PSIP1 PRDX5 PLEC SETX ARIH2 PTPN12 ABCF3 WDR1 LDB1 RPN1 BAG3 BRIX1 PYGO2 HIF1AN PPP6C TMBIM1 MSH6 ANXA11 PITHD1 EIF2S3 NOL11 ZNF503 CLASRP PDCD11 TRIM21 ZNF185 FLOT1 RFC1 DDX18 MED12 SRRM2 TP53BP2 RIPK1 POP1 CNOT12 ST13 MAGEC1 RAB5C TPT1 CASK BOP1 SMARCA4 RPS21 NIP7 PAPSS1 PSMD2 NELFE PRKAA1 SIRPA PPIA MBD1 RAB11B ALKBH5 RAMAC CYTH3 NOP53 ACTN4 HNRNPAB RPL28 USP36 AARS1 UBA6 DNAJA2 DDX24 SMS CHD3 ACACA AHNAK STK24 TAF15 SNAP23 NFYB RPL31 RPS17 HGS SLC3A2 TEX10 ZC3H14 LSM2 XRCC1 NOLC1 TSLIG3A CTDSPL2 HSPA8 RPL13 PHC3 APOBEC3B SMARCC2 CHD4 ZNF326 HLTF PPP1CA APIP TCF20 RPS6 FBXO30 WDR89 UBFD1 BAIAP2 USP11 GSPT2 HSP90B1 SMC3 NOL9 GPI ZSCAN21 SRFBP1 DMAP1 HM13 IPO5 FNBP1L SPTY2D1 ITGA3 RBM4B NUMA1 QKI MORF4L1 TSLIG3B NELFA SBSN ATG3 PMS2 HMGB1 RAI14 MDC1 ZCCHC8 EIF4B TXNRD1 WDR70 MAPK1 NES CSPG4 SNRNP40 PSMD6 DDX21 AHCTF1 KTN1 LMO7 KNOP1 SS18L1 POLD3 PMS1 RAB1A FADS2 MEMO1 ABCG8 PRR14L HNRNPA1 MCM2 DCTN2 GALE CBX2 QARS1 UBN2 ZFYVE26 CENPB EIF6 PRIM2 LMF2 PCCA ARL8B ESF1 TCF12 TNPO3 ATG4B NOVA2 EPS8 TAF6 RPS27A DOK1 TMOD3 TXNDC5 LIMS1 FKBP1A HNRNPU IQGAP1 UBE2L3 PDLIM5 TXNDC12 YY1 ITPA BAZ1A TAX1BP3 SDK2 FAM120A CCDC86 OTUB1 MCM4 DDX46 LUZP1 USP16 ANLN SDCBP BRD8 SMC4 USP5 SKA3 RPL24 SAP130 PDLIM4 HMGXB4 TACC1 RBBP4 HADHA GPRIN1 PRC1 MINK1 MPP2 GATAD2B DNTTIP2 UMPS RBM25 VARS1 DCAF7 QSER1 ARFGAP1 TBPL2 HNRNPUL1 OCLN USP34 EIF3E PSMD1 ARF4 CIC NIPBL KIF2C ZNF217 MIEN1 XRCC5 RALB PPM1G PDS5B ROCK1 CELF1 HINT1 PRDM2 LIMA1 FOS SMC2 ATF7IP CREBBP XPO7 DDX19B PPP1CB TRA2A MAD2L1 LMNB2 UAP1 PRDX6 CENPI MYBBP1A MYG1 UBE2I NDC80 RBPJ IL18 FXR1 SRGAP2 COIL PPWD1 CWC15 PHPT1 PDLIM7 LARP1 KDM1B STIP1 LLGL1 H2BC9 ACACB HMOX2 POLR2B RAD23B GPHN CIZ1 SERBP1 ATXN10 SLC43A3 VNN2 GPATCH8 RPL8 RPL17 UBAP2L THOP1 SLC4A7 CPNE3 CTTNBP2NL CDK12 MAP7D1 FLNB EPB41L5 BRCA1 MYO1C SKP1 SF3A3 MSN DDX39B PRPF19 SSBP3 PTPN2 KPNA3 EVA1A TFIP11 MEPCE DDX3X SH3GL1
